Gene lists read by software from the paper's tables and supplementary files (Rummagene). Names were converted to human gene symbols, whatever the organism studied; row order is not kept.

Genes (39): PIK3CA DNMT3B XRCC1 OGG1 PRKDC MSH6 PALB2 CHEK2 GATA3 DNMT1 MLH1 ERCC4 ATM XRCC2 RAD51 XRCC5 ERCC5 TP53 MSH3 TET1 XPA CXCR4 TET2 FOXP3 CHEK1 TDG DNMT3A MSH2 APEX1 BRCA2 MLH3 ERCC3 PMS2 UNG TET3 CXCL12 XPC BRCA1 ATR
Column: sciadv.adr7934_sm.pdf-8-Unnamed_0

Paper: PMC11734725
